Paper: PMC5294813
Source: Rummagene, which extracts columns of genes from supplementary tables. Genes are given as human symbols even where the study used another organism, and not in the table's order.

Column: 12935_2017_394_MOESM1_ESM.docx-0-gene_Symbol
Genes (143): ACO1, APOL2, AZI2, BATF2, BCL2L13, BCO1, BST2, BTN3A2, C1R, C1S, CASP1, CBX4, CCL5, CD68, CDK18, CFB, CMPK2, CMTR1, CPXM1, CYP2J2, DDX60, DDX60L, DHX58, EHD4, ELF1, EPSTI1, F2RL1, FXYD5, GBP1, GBP4, GLS, GPR180, GPX3, HERC5, HERC6, HES4, HFE, HLA-A, HLA-B, HLA-C, HLA-E, HLA-F, IFI16, IFI27, IFI35, IFI44, IFI44L, IFI6, IFIH1, IFIT2, IFIT3, IFITM1, IFITM2, IFITM3, IFNB1, IFNL1, IFNL2, IL4I1, IRF1, IRF2BPL, IRF7, ISG20, LAMP3, LAP3, LGALS3BP, LMO2, LRRC20, LY6E, MASTL, MDK, MOV10, MUC1, MX2, MYD88, NLRC5, NT5C3A, NT5DC2, NUB1, OAF, OAS1, OAS2, OAS3, OASL, OSMR, PARP10, PARP12, PARP14, PARP9, PHF11, PI4K2B, PLAAT4, PLEKHA4, PLSCR1, PNPT1, PPM1K, PRKD2, PSMB8, PSMB9, RASGRP3, RBCK1, RIGI, RNF19B, RNF213, RPL37A, RSAD2, SAMD9, SAMD9L, SHFL, SLC15A3, SLC25A28, SLC35F3, SP100, SP110, SPATS2L, STAT1, STAT2, TAP1, TAP2, TDRD7, TENT5A, TGM2, TIMM21, TMEM140, TMEM177, TMEM62, TNFSF10, TNFSF13B, TRANK1, TRIM21, TRIM22, TRIM38, TRIM5, TRIM69, TXNDC12, TYMP, UBA52, UBA7, UBE2L6, USP18, VEGFC, XAF1, ZBTB20, ZBTB42
